Paper: PMC10580363
Source: Rummagene, which extracts columns of genes from supplementary tables. Genes are given as human symbols even where the study used another organism, and not in the table's order.

Column: CNS-29-3351-s001.xlsx-DOWN_FDchange_0_5_p_0_01-Gene_name
Caption: proteins (635 upregulated and 542 downregulated) in the glioma samples (Figure 1A and Table **S1**)  Table S1:  Click here for additional data file
Genes (542): ABL2, ABLIM2, ACBD7, ACTN2, ACTR3B, ADAM11, ADAM22, ADCY1, ADCY5, ADD2, ADGRA1, ADGRL1, ADRA2A, AJAP1, AK5, AKAP5, AKAP7, AMIGO1, AMPH, ANK2, ANK3, ANKS1B, ANO3, AP2B1, AP2M1, AP2S1, AP3B2, AP3M2, ARFGAP1, ARHGAP44, ARL15, ASPHD1, ATCAY, ATL1, ATP1A1, ATP1A3, ATP1B2, ATP2B1, ATP2B2, ATP2B3, ATP2B4, ATP5F1A, ATP5IF1, ATP5MK, ATP5PD, ATP5PO, ATP6AP1, ATP6V0A1, ATP6V0C, ATP6V0D1, ATP6V1A, ATP6V1B2, ATP6V1C1, ATP6V1D, ATP6V1E1, ATP6V1F, ATP6V1G2, ATP6V1H, ATP8A1, AUH, BAIAP2, BASP1, BCAN, BMPR2, BRSK1, BSDC1, BSN, BTBD8, C1orf21, C2CD2L, C2CD4C, CA11, CA4, CACNA2D1, CACNA2D3, CACNB4, CACNG2, CACNG8, CADM1, CADM2, CADM3, CADPS, CALB1, CALB2, CALCOCO1, CALM3, CAMK1D, CAMK2A, CAMK2B, CAMK4, CAMKK1, CAMKK2, CAMKV, CAP2, CARMIL2, CASKIN1, CBLN2, CD200, CD47, CDH13, CDK14, CELF4, CEND1, CEP170B, CHCHD6, CHL1, CIBAR2, CISD1, CIT, CKB, CKMT1A, CLEC2L, CLTA, CLTB, CNKSR2, CNR1, CNTN1, COA6, CORO2A, COX6C, COX7A2, COX7A2L, COX7B, COX7C, COXFA4, CPE, CPLX1, CPLX2, CPLX3, CPNE5, CPNE6, CRACDL, CRIP2, CRMP1, CRTAC1, CRYM, CSNK1E, CYCS, CYFIP2, DGKI, DIRAS1, DIRAS2, DKK3, DLAT, DLG2, DLG3, DLG4, DLGAP1, DLGAP2, DLGAP3, DLGAP4, DMTN, DMWD, DMXL2, DNAH9, DNAJB2, DNAJB4, DNAJC5, DNAJC6, DNM1, DNM3, DPP10, DPP6, DPYSL4, DYNC1I1, DYNLL2, EEF1A2, EHD3, ELAVL4, ENO2, EPB41L1, EPB41L3, EPHA4, EPN1, ERC2, FABP3, FAIM2, FAM171A2, FAM171B, FAM241B, FBXL16, FXYD6, FXYD7, GABBR1, GABBR2, GABRA1, GABRA3, GABRA5, GABRB2, GABRG2, GAD1, GAD2, GAP43, GAS7, GDA, GDAP1, GDAP1L1, GLS, GNAO1, GNAZ, GNB1, GNG2, GNG3, GNG4, GOT1, GOT2, GPM6A, GPRIN1, GPSM1, GRIA2, GRIA3, GRIN1, GRIN2B, GRM1, GRM2, GRM3, GRM5, GSG1, HAPLN1, HCN1, HECW2, HK1, HOMER1, HPCA, HPCAL4, HPRT1, HSPA12A, HYCC2, ICAM5, IDH3A, IDH3B, IDH3G, IGLON5, IGSF21, IGSF8, INPP5J, IQSEC2, ISLR2, KALRN, KCND3, KCNJ4, KCNMA1, KCNQ2, KCTD16, KIAA0513, KIF18A, KRAS, L1CAM, LANCL2, LGI1, LINGO1, LMBRD2, LMO7, LMTK3, LRRC73, LSAMP, LY6H, LYNX1, LYSMD1, MACROD2, MADD, MAGI2, MAL2, MAP2, MAP2K1, MAP6, MAPK10, MAPRE3, MAPT, MARK1, MBLAC2, MDGA2, MDH1, ME3, MECP2, MLF2, MT-ATP8, MT-CO2, MYO5A, MYRIP, NAPB, NAPG, NBEA, NCAM1, NCAM2, NCAN, NCDN, NCOA7, NCS1, NDUFA10, NDUFA11, NDUFA2, NDUFA7, NDUFA8, NDUFA9, NDUFAF2, NDUFB1, NDUFB5, NDUFB8, NDUFC2, NDUFS1, NDUFS4, NDUFS5, NDUFS6, NDUFS7, NDUFV1, NDUFV2, NEBL, NECAB2, NECAP1, NECTIN1, NECTIN3, NEGR1, NFASC, NGEF, NHSL2, NIPSNAP3B, NOA1, NPDC1, NPTN, NPTX1, NPTXR, NRCAM, NRGN, NRN1, NRXN1, NRXN3, NSF, NT5DC3, NUMBL, OGDHL, OGT, OLFM1, OLFM3, OMG, OPA1, OPCML, OPTN, OXCT1, OXR1, PABPC1L2A, PACS1, PACSIN1, PAK1, PALM, PCDH1, PCDH9, PCLO, PCSK1N, PCYT2, PDE1A, PDE2A, PDHA1, PDPK1, PDXP, PHF24, PHYHIP, PIN1, PIP4K2B, PITPNM2, PLCB1, PLCB4, PLPPR4, PLXNA1, PNCK, PPFIA2, PPFIA3, PPFIA4, PPM1H, PPM1J, PPP2R2C, PPP2R2D, PPP3CA, PPP3CB, PPP3R1, PPP4R4, PRKAR2B, PRKCB, PRKCE, PRKCG, PRMT8, PRNP, PRR36, PRRT2, PSD3, PTPRZ1, PURA, RAB11FIP5, RAB27B, RAB3A, RAB3B, RAB3C, RAP1GAP2, RAPGEF4, RASAL1, RASAL2, REEP1, REEP2, RGS17, RGS6, RGS7, RHBDD2, RIMS1, RIMS2, ROGDI, RPH3A, RTN1, RTN3, RTN4RL2, RYR2, SCAI, SCAMP1, SCAMP5, SCG2, SCG3, SCN2A, SCN2B, SCN3B, SEPTIN3, SEPTIN5, SEPTIN6, SERPINI1, SEZ6L2, SGIP1, SH3BGRL2, SH3GL2, SH3GL3, SH3GLB2, SHANK1, SHANK3, SHC3, SHISA7, SIRPA, SLC12A5, SLC12A6, SLC16A7, SLC17A7, SLC1A2, SLC24A2, SLC24A4, SLC25A11, SLC25A12, SLC25A22, SLC25A27, SLC25A6, SLC2A13, SLC2A3, SLC32A1, SLC4A10, SLC60A1, SLC6A1, SLC6A11, SLC7A11, SLC7A14, SLC8A1, SLC8A2, SNAP25, SNAP91, SNCA, SNCB, SNCG, SNPH, SNX32, SORBS2, SPATA2, SPTBN2, SRGAP3, SST, SSTR2, STAC2, STMN1, STMN2, STMN3, STUM, STX1A, STX1B, STXBP1, STXBP5, SUCLG1, SULT4A1, SV2A, SV2B, SVIP, SVOP, SYN1, SYN2, SYN3, SYNGAP1, SYNGR1, SYNGR3, SYNJ1, SYNPO, SYNPR, SYP, SYT1, SYT12, SYT7, TAGLN3, TANC2, TAX1BP1, TBC1D24, TBC1D2B, THY1, TIAM2, TIMCC, TLCD4, TMEM275, TMEM35A, TNR, TPRG1L, TSC22D1, TSPAN7, TTC7B, TTC9, TTC9B, TUBA4A, TUBA8, TUBB2A, TUSC2, UBE2J1, UCHL1, UNC13A, UNC5A, UQCRFS1, VAMP1, VDAC2, VDAC3, VSNL1, WASF1, WASF3, WASL, WDR13, WDR17, WDR47, WDR7, WNK2, YJEFN3, YWHAG, YWHAH, ZC2HC1A, ZNF181, ZNF292

Column: CNS-29-3351-s001.xlsx-UP_FDchange_2_p_0_01-Gene_name
Caption: proteins (635 upregulated and 542 downregulated) in the glioma samples (Figure 1A and Table **S1**)  Table S1:  Click here for additional data file
Genes (624): AASS, ABCA1, ABCF1, ABHD14B, ABI3, ACP2, ACTL6A, ADAM9, ADI1, ADPRH, ADSL, AGA, AHSG, AIF1, AK2, ALDH1A1, ALDH3A2, ANG, ANK1, ANKHD1, ANKRD44, ANO6, ANP32B, ANXA1, ANXA2, ANXA4, ANXA5, AP3B1, APBB1IP, APCS, APEX1, APOM, ARAF, ARHGAP18, ARHGAP4, ARHGDIB, ARHGEF1, ARHGEF6, ARPC1B, ARPC5, ASAH1, ASCC3, ASPH, ATL3, ATM, BAX, BAZ1B, BCHE, BLVRB, BPGM, BST1, BTK, BZW1, C1R, C1S, C4BPA, C6, C8B, C9, CA1, CA2, CA3, CAD, CALR, CALU, CANX, CAPG, CAPS, CARD16, CASP1, CASP3, CAT, CBX3, CCDC47, CCNK, CD109, CD151, CD163, CD276, CD2AP, CD44, CD5L, CD74, CEBPZ, CEP290, CFHR1, CHI3L1, CKAP4, CLIC1, CLIC4, CLU, CNN3, COG5, COL18A1, COL4A1, COL4A2, COLGALT1, COMT, COPA, COPB2, COPZ2, CORO7, COTL1, CPB2, CPVL, CROT, CRTAP, CSK, CSPG4, CSRP2, CTNNA1, CTNNBL1, CTR9, CTSA, CTSB, CTSC, CTSS, CTSZ, CYBA, CYBB, CYBC1, CYP27A1, DAB2, DCK, DCPS, DCTD, DDOST, DDX39A, DENND3, DERA, DHRS7, DHX15, DHX38, DNAJC1, DNAJC10, DNAJC3, DPP3, DPP9, DPY19L1, DPYD, DTYMK, EEF1D, EFEMP1, EFTUD2, EHD4, EIF1AY, EIF3M, EIF4A1, EIF4A3, EML3, ENG, ENTPD1, EPB41, ERAP1, ERGIC1, ERLIN2, ERP44, ESPN, ETF1, F2, FABP12, FABP5, FAH, FAM114A1, FBP2, FBXO7, FCER1G, FCGR1A, FCGR2A, FCGR3A, FCGRT, FCHO2, FEN1, FERMT3, FERRY3, FGA, FGB, FGG, FHOD1, FKBP10, FKBP5, FKBP9, FLNA, FLNC, FN1, FNTA, FNTB, FOLR2, FSTL1, FTL, FUBP3, FUCA2, G3BP1, GAA, GALNT2, GANAB, GART, GATM, GBA1, GBE1, GBP1, GBP2, GCLM, GCN1, GFAP, GFPT1, GHDC, GIMAP1, GIMAP4, GIT2, GLB1, GMFG, GMIP, GMPR, GNAI3, GNS, GP1BA, GP9, GPX3, GRWD1, GSDME, GSTK1, GUSB, GYPA, GYS1, H1-5, H3C15, H6PD, HBA1, HBB, HBD, HBG2, HBZ, HCLS1, HEXA, HEXB, HLA-DMB, HLA-DPA1, HLA-DRA, HLA-E, HM13, HMBS, HMGB2, HMGCL, HMOX1, HNMT, HNRNPF, HS1BP3, HS2ST1, HSD17B11, HSP90B1, HSPA1L, HSPA5, HSPB1, HSPG2, IDE, IDH1, IFI16, IFI30, IFI35, IFIT1, IFIT2, IFIT3, IGFALS, IGFBP7, IKBIP, IL16, IL18, IL1RAP, ILK, IMPDH2, INPP5D, IQGAP1, IQGAP2, ITGA5, ITGA6, ITGA7, ITGAX, ITGB1, ITGB3, ITGB4, ITIH1, ITIH2, ITIH3, ITIH4, ITPKC, ITPR2, ITPRID2, KPNA2, L3HYPDH, LAIR1, LAMA1, LAMA4, LAMB1, LAMC1, LAMP1, LAP3, LCP1, LDAH, LEPROT, LGALS1, LGALS3, LGALS9, LGMN, LILRB4, LIMA1, LIMS1, LMAN1, LMAN2, LMF2, LMNA, LMNB1, LPCAT3, LSP1, LUC7L3, LXN, LYN, LYSMD4, MACROH2A1, MAGOH, MANBA, MARCHF1, MATN2, MAVS, MCM2, MCM5, MCM6, MCMBP, MED23, MEMO1, MGST1, MGST2, MMP2, MNAT1, MNDA, MOB1A, MRC2, MSH6, MSN, MSR1, MT1X, MTTP, MVP, MX1, MYBBP1A, MYD88, MYDGF, MYH9, MYL1, MYL6, MYO1E, MYO1F, MYO1G, MYO9B, MYOF, NAA50, NAGA, NAIP, NAMPT, NASP, NAT10, NCBP1, NCKAP1L, NDC1, NECAP2, NES, NIBAN1, NIBAN2, NID1, NPC2, NPL, NT5DC2, NUBP1, NUP155, NUP210, NUP93, OAS3, OSTC, P4HA1, P4HB, PALD1, PALLD, PAPOLA, PAPSS2, PARP4, PARP9, PBDC1, PCNA, PDIA3, PDIA4, PDIA5, PDIA6, PDLIM1, PDLIM5, PDS5A, PDXDC1, PELP1, PFN1, PGGT1B, PGM2, PKLR, PKN1, PLAU, PLCB2, PLCG2, PLCH1, PLEK, PLG, PLGRKT, PLIN3, PLSCR1, PLTP, PLXNB2, PML, PMM2, PNP, PODXL, POFUT1, POFUT2, PON2, PPIB, PPM1G, PPP4R2, PRCP, PRDX4, PREX1, PRKDC, PROS1, PRRC1, PSMB10, PSMB8, PSMB9, PSME1, PSME2, PSME3, PSPH, PTBP1, PTBP3, PTGS1, PTK7, PTPN1, PTPN6, PTPRC, PTTG1IP, PXDN, PXN, PYCARD, PYGL, RAB13, RAB29, RAB34, RAC2, RACK1, RASEF, RCBTB2, RCC2, RDH10, RECQL, RENBP, RGS10, RHD, RHOC, RHPN2, RIGI, RIOK2, RMDN1, RNF14, RNF213, RNPEP, RO60, ROCK1, RP2, RP9, RPA1, RPIA, RPN1, RPN2, RPSA, RRBP1, RRM1, RRP9, RSU1, RTN2, RUFY1, RUVBL1, S100A10, S100A11, S100A6, S100A8, S100A9, SAMD9, SAMHD1, SARM1, SASH1, SASH3, SCARB2, SCIN, SCP2, SCPEP1, SDSL, SEC11A, SEC14L4, SEC23B, SEC24D, SEC61A1, SEC61B, SELENON, SERPINA5, SERPINB1, SERPINB6, SERPINB8, SERPINB9, SERPINC1, SERPINF2, SERPINH1, SF3A3, SH3PXD2B, SHBG, SHMT1, SHMT2, SIPA1, SKAP2, SLC12A9, SLC25A13, SLC2A1, SLC2A5, SLC33A1, SLC35A4, SLC35B2, SLC39A10, SLC39A7, SLC4A1, SLIT3, SMARCA5, SMC4, SMU1, SNX8, SOD2, SPARC, SPATS2L, SPCS1, SPCS3, SPTA1, SPTB, SQOR, SRSF6, SSR1, SSR3, SSR4, SSRP1, STAB1, STAG2, STAT1, STAT3, STEAP3, STK10, STK4, STT3A, STT3B, SUCLG2, SUMF1, SUMF2, SUN2, SUPT6H, SYK, SYNGR2, SYNM, TAGLN2, TAP1, TAP2, TAPBP, TARS2, TBL2, TES, TIMP1, TLN1, TMBIM1, TMED2, TMED7, TMED9, TMEM209, TMOD3, TMT1A, TMT1B, TMX1, TNC, TNPO1, TP53I3, TPP1, TPST1, TRIM21, TRIM22, TRIM47, TRIM5, TRIOBP, TTLL4, TUBB2B, TUBB6, TWF1, TXNDC5, UAP1L1, UBA7, UBE2L6, UGDH, UNC45A, USH1C, USP17L1, UTRN, VAMP8, VAT1, VAV2, VCL, VILL, VIM, VKORC1, VTN, VWA1, VWA5A, VWF, WASF2, WDR18, XRCC5, YARS2, ZC3HAV1

Column: CNS-29-3351-s002.xlsx-FerrDb-ABCC1
Caption: diagrams to overlap the 1117 differentially expressed proteins (Table S1) and ferroptosis‐related molecules (Table **S2**)  Table S2:  Click here for additional data file
Genes (239): ACO1, ACSF2, ACSL3, ACSL4, ACVR1B, AGPAT3, AIFM2, AKR1C1, AKR1C2, AKR1C3, ALB, ALOX12, ALOX12B, ALOX15, ALOX15B, ALOX5, ALOXE3, ANGPTL7, ANO6, ARRDC3, ASNS, ATF3, ATF4, ATG13, ATG16L1, ATG3, ATG4D, ATG5, ATG7, ATM, ATP5MC3, ATP6V1G2, AURKA, BACH1, BAP1, BECN1, BID, BMAL1, BNIP3, BRD4, CA9, CAPG, CARS1, CAV1, CBS, CD44, CDKN1A, CDKN2A, CDO1, CEBPG, CHAC1, CHMP5, CHMP6, CISD1, CISD2, CS, CXCL2, CYBB, DDIT3, DDIT4, DNAJB6, DPP4, DRD4, DRD5, DUOX1, DUOX2, DUSP1, EGFR, EGLN2, EIF2AK4, EIF2S1, ELAVL1, EMC2, ENPP2, EPAS1, FADS2, FANCD2, FBXW7, FH, FLT3, FTH1, FTL, FTMT, G6PD, GABARAPL1, GABARAPL2, GABPB1, GCH1, GCLC, GDF15, GLS2, GOT1, GPT2, GPX2, GPX4, HAMP, HAVCR1, HBA1, HELLS, HERPUD1, HIC1, HIF1A, HILPDA, HMGB1, HMOX1, HNF4A, HRAS, HSD17B11, HSF1, HSPA5, HSPB1, IDH1, IFNG, IL33, IL6, IREB2, ISCU, JDP2, JUN, KEAP1, KLHL24, KRAS, LAMP2, LONP1, LPCAT3, LPIN1, LURAP1L, MAFG, MAP1LC3A, MAP3K5, MAPK1, MAPK14, MAPK3, MAPK8, MAPK9, MIOX, MT1G, MT3, MTDH, MTOR, MUC1, MYB, NCF2, NCOA4, NF2, NFE2L2, NFS1, NGB, NNMT, NOS2, NOX1, NOX3, NOX4, NOX5, NQO1, NRAS, OTUB1, OXSR1, PANX1, PCK2, PEBP1, PGD, PHKG2, PIK3CA, PLIN2, PLIN4, PML, PRDX1, PRDX6, PRKAA1, PRKAA2, PROM2, PSAT1, PTGS2, RB1, RELA, RGS4, RIPK1, RPL8, RRM2, SAT1, SCD, SCP2, SELENOS, SESN2, SETD1B, SIRT1, SLC1A4, SLC1A5, SLC2A1, SLC2A12, SLC2A14, SLC2A3, SLC2A6, SLC2A8, SLC38A1, SLC3A2, SLC40A1, SLC7A11, SLC7A5, SNX4, SOCS1, SP1, SQSTM1, SRC, SRXN1, STAT3, STEAP3, STMN1, TF, TFAP2C, TFR2, TFRC, TGFBR1, TLR4, TMBIM4, TNFAIP3, TP53, TP63, TRIB3, TSC22D3, TUBE1, TXNIP, TXNRD1, UBC, ULK1, ULK2, VDAC2, VEGFA, VLDLR, WIPI1, WIPI2, XBP1, YWHAE, YY1AP1, ZEB1, ZFP36, ZFP69B, ZNF419

Column: CNS-29-3351-s002.xlsx-FerrDb_Up-ANO6
Caption: diagrams to overlap the 1117 differentially expressed proteins (Table S1) and ferroptosis‐related molecules (Table **S2**)  Table S2:  Click here for additional data file
Genes (17): ATM, CAPG, CD44, CYBB, FTL, HBA1, HMOX1, HSD17B11, HSPA5, HSPB1, IDH1, LPCAT3, PML, SCP2, SLC2A1, STAT3, STEAP3

Column: CNS-29-3351-s002.xlsx-FerrDb_Down-GOT1
Caption: diagrams to overlap the 1117 differentially expressed proteins (Table S1) and ferroptosis‐related molecules (Table **S2**)  Table S2:  Click here for additional data file
Genes (7): ATP6V1G2, CISD1, KRAS, SLC2A3, SLC7A11, STMN1, VDAC2
